Paper: PMC6764674 (part 1 of 2)
Gene lists read by software from the paper's tables and supplementary files (Rummagene). Names were converted to human gene symbols, whatever the organism studied; row order is not kept.

Column: pone.0222946.s004.xlsx-S4_table-Gene_Symbol
Caption: 0′ controls revealed 995 genes with fairly similar expression patterns in both datasets (Fig 5B)(**S4 Table**)  Complete list of genes with at least absolute 4-fold differential expression in Day 50 or Day 30′ cultures relative to Day 0 or Day 0′, respectively.(XLSX)  Click here for additional data file
Genes (990): A2M AASS ABAT ABCC9 ABCG1 ABI3BP ABLIM3 ACADL ACBD7 ACOXL ACSF2 ACTA1 ACTA2 ACTC1 ACTN2 ACVR2A ADAM12 ADAMTS17 ADAMTS19 ADAMTS5 ADAMTS9 ADCY9 ADD2 ADGRA1 ADGRA2 ADGRD1 ADGRG6 ADM AFAP1L1 AFF3 AFP AGTR2 AHNAK2 AHR AHRR AIF1L AK1 AKNAD1 AKR1B10 AKR1C1 ALDH1A1 ALDH1A2 ALPK2 ALPL AMOT AMPD1 ANKHD1 ANKRD36 ANTXR2 ANXA6 AP1M2 AP1S2 APOA1 APOBEC2 APOC1 APPBP2 AQP3 ARG2 ARHGAP28 ARHGAP36 ARHGAP45 ARHGAP8 ARHGEF3 ARHGEF37 ARID3B ARID5B ARL4C ARPP21 ASB5 ASB8 ASPN ASXL3 ATCAY ATF7 ATP1B4 ATP2A1 ATP2A2 ATP2B4 ATP7B ATXN1 AURKA B3GALT2 BACE1 BCHE BCL11B BEND3 BEND4 BEST3 BICC1 BIN1 BIRC5 BLM BMPR2 BNC1 BST2 BUB1 BUB1B C11orf96 C18orf54 C1GALT1 C1QTNF3 C1S C1orf105 C1orf115 CA14 CACNA1S CACNA2D4 CACNB1 CALCRL CAMK2A CAMKV CAP2 CAPN6 CARNS1 CASQ2 CASZ1 CAV2 CAV3 CAVIN4 CBS CCDC141 CCDC150 CCDC3 CCDC80 CCDC85A CCDC92 CCDC9B CCNA2 CCNB1 CCNG2 CD109 CD24 CD302 CD40 CD44 CDC20 CDC25A CDC6 CDH11 CDH13 CDH15 CDK6 CDKN1A CDKN1C CDT1 CEBPZ CENPH CENPN CFAP95 CFH CGN CHAF1A CHD3 CHEK1 CHEK2 CHN2 CHODL CHRNA1 CHRNA5 CHRNB1 CHRND CHST1 CHST6 CITED1 CKM CKMT1A CKMT2 CKS1B CLCN5 CLDN10 CLDN4 CLDN6 CLDN7 CLIP4 CLSTN2 CLTRN CMYA5 CNMD CNOT6L CNRIP1 CNTN4 CNTN6 CNTNAP4 COBL COL11A1 COL12A1 COL14A1 COL15A1 COL16A1 COL19A1 COL1A1 COL1A2 COL21A1 COL22A1 COL25A1 COL3A1 COL5A1 COL5A2 COL6A1 COL6A3 COL6A6 COL8A2 COMMD3 COPZ2 COQ2 CORO2A CRIP1 CRIP3 CRIPTO CRISPLD2 CRYAB CRYBG2 CRYL1 CRYM CSGALNACT1 CSMD3 CSRP3 CTNNA2 CTSC CUZD1 CXADR CXCL13 CXCL5 CXCR4 CYB5R1 CYBRD1 CYP26A1 CYP2J2 CYP2S1 CYS1 CYTL1 DAB2 DACT1 DCAF5 DCLK2 DCN DCX DDR2 DDX25 DEPDC1B DEPP1 DES DHFR DHRS7C DKK2 DLC1 DLG2 DLGAP5 DLX5 DMKN DMRT2 DMRTA1 DNAJC12 DNMT3B DOCK11 DPPA4 DPYD DPYSL3 DSCAML1 DSCC1 DTL DUSP1 EBF1 EBF3 EDN3 EFEMP1 EFEMP2 EFHD2 EGFL6 EGR1 EHBP1L1 EIF4E ELMOD1 ELN ELOVL6 EMB EMILIN1 EMP1 ENDOD1 ENO3 ENOX1 EPB41L3 EPCAM EPHA1 EPHA3 ERBB3 ERCC6L ERP27 ESRP1 ESRP2 EYA1 EYA4 F2RL1 FAM114A1 FAM124A FAM169A FAM78A FANCD2 FAP FAR2 FAT4 FBLN5 FBN1 FBXO28 FBXO32 FEN1 FEZ1 FEZF1 FGF2 FGF7 FGF9 FGFBP3 FGFR1 FGFR2 FHDC1 FIBIN FIGNL2 FILIP1 FILIP1L FITM1 FKBP9 FLI1 FLNC FLRT2 FLT1 FNDC1 FNDC5 FOS FOSB FOSL2 FOXA3 FOXC1 FOXD3 FOXD4 FRAT2 FRMD3 FRMD4B FSTL5 FZD1 FZD5 GABRB3 GAD1 GADD45B GADD45G GADL1 GAL GAS2 GASK1B GATA6 GCNT1 GCNT2 GDF6 GHR GINS4 GJA5 GLB1L3 GLDC GLIPR2 GLT8D2 GMPR GPNMB GPR155 GPR160 GPR19 GRB14 GREM2 GRIA2 GRIK2 GRIN2A GRPR GRTP1 GSTM3 GSTO2 GUCA1A GUCY1A1 GULP1 GXYLT2 HAND2 HAPLN1 HAS3 HCFC2 HELLS HERPUD1 HES6 HESX1 HEYL HIPK3 HJV HLA-DOA HLA-DPB1 HMGA1 HOXA10 HOXA11 HOXA4 HOXA5 HOXA7 HOXB3 HOXC4 HOXC6 HOXC8 HOXD3 HOXD8 HOXD9 HRC HSPB1 HSPB2 HSPB3 HSPB7 HTATIP2 HTRA1 IFI44 IFI44L IGF1 IGF2 IGFBP3 IGFBP5 IKZF2 IL11RA IL13RA1 IL17B IL17D IL1R1 IL6ST INPP4B IRX5 ISL1 ISLR ITGA4 ITGB1BP2 ITGB6 ITM2A ITPRID2 JAM2 JAM3 JARID2 JAZF1 JPH1 JPH2 JUN KANK4 KCND2 KCNE4 KCNG3 KCNH2 KCNJ2 KCNJ8 KCNK5 KCNMA1 KCNN3 KCTD12 KDM2B KIF1B KIFAP3 KIT KLF2 KLF4 KLF5 KLHDC1 KLHL31 KLHL4 KLHL7 KREMEN1 KRTCAP3 L1TD1 LAMA2 LAMA4 LARGE2 LCK LCTL LDB3 LGALS2 LGI2 LGR5 LHFPL6 LIMS2 LIN28A LIN28B LIX1 LLGL2 LMCD1 LMNA LMO7 LMOD3 LNX1 LONRF2 LOX LOXL4 LRAT LRATD2 LRFN5 LRP8 LRRC17 LRRC34 LRRC39 LRRC8B LRRN3 LRTM1 LSR LTBP2 LTBP3 LUM LUZP2 LY6H LYN LZTS1 MAB21L1 MACC1 MACF1 MAD2L1 MAL2 MAMLD1 MAN1A1 MAP1A MAP7 MARVELD2 MARVELD3 MATN2 MBD2 MCM10 MCM3 MCM4 MCTP1 MEF2A MEF2C MEGF10 MEIS1 MEOX1 MEOX2 MET MFAP4 MFGE8 MGLL MGP MGST1 MICB MINAR1 MITF MLLT3 MME MND1 MORC4 MOXD1 MPPED2 MRAP2 MRAS MSRB3 MSTN MT1F MT1G MT1X MT2A MTMR11 MTSS1 MXRA5 MYBL1 MYBPC1 MYBPC2 MYBPH MYF6 MYH3 MYH6 MYH7 MYH7B MYH8 MYL1 MYL11 MYL4 MYLK4 MYMK MYO16 MYO18B MYOD1 MYOF MYOG MYOM1 MYOM2 MYOM3 MYOT MYOZ2 MYPN NANOG NAP1L2 NAV3 NCAM1 NCAPG2 NCOA1 NCOA7 NDST3 NEB NEFL NEFM NEK2 NELL1 NEXN NFE2L3 NFIA NFIB NFIC NFIX NKAIN2 NKAIN4 NLGN4X NLN NLRP2 NMNAT2 NMU NNMT NPNT NPR3 NR2F2 NR3C1 NR3C2 NRBP2 NRK NRN1 NTRK2 NTS NUP43 NUPR1 NXPH2 OGN OIP5 OLFM1 OLFML2A OLFML2B OLR1 ORC6 OTX2 OVOL2 P4HA2 PAG1 PALM2AKAP2 PALMD PARM1 PARP9 PAWR PAX3 PAX7 PCBP4 PCDH1 PCDH11X PCDH17 PCGF5 PCNX2 PCOLCE PCP4 PCSK6 PDE1A PDE3B PDE4D PDE4DIP PDE7A PDGFC PDGFD PDGFRA PDGFRL PDLIM3 PDLIM4 PDLIM5 PDZRN3 PDZRN4 PEG10 PENK PGM5 PHC1 PHLDB2 PI15 PIF1 PIK3R1 PIMREG PITX2 PLA2G3 PLA2G7 PLAAT3 PLAGL1 PLAU PLCE1 PLCH1 PLCL1 PLD1 PLEKHA2 PLEKHB2 PLIN2 PLP1 PLP2 PLPP2 PLS1 PLSCR4 PLXDC1 PLXNA2 PMAIP1 PMEPA1 PMP22 PNP POLA2 POLE2 POLR3G POSTN POU5F1 PPFIA4 PPIC PPP2R1B PPP4R4 PRDM14 PRDM6 PRDM8 PRICKLE1 PRIM1 PRKD1 PRL PRPH PRR16 PRRX1 PRSS35 PRTG PTGDS PTGER3 PTGER4 PTGFR PTPRO PTPRZ1 PWWP3B RAB25 RAB39B RAB3B RAB40B RAB9B RABGAP1L RAD18 RAD51AP1 RAP1GAP2 RAPSN RASGEF1A RASGRP1 RASSF4 RBFOX1 RBM20 RBM24 RBM47 RBPMS RBPMS2 RCC1 RDH10 RDM1 REC8 RECK REEP1 RELL1 RELN RERG RETREG1 RFC3 RFTN1 RFWD3 RGL3 RGS17 RGS2 RGS4 RHOBTB3 RNASE4 RND2 RNF150 RNF217 RPRM RPS23 RSPO3 RUMY1 RUNX1 RUNX1T1 RUNX2 RUSC2 RYR1 RYR3 SALL1 SALL2 SALL4 SAMD5 SCARA5 SCG3 SCG5 SCGB3A2 SCN3B SCNN1A SCRG1 SEMA3C SEMA3D SERPINF1 SERTAD4 SETD7 SFRP1 SFXN3 SGCA SGCD SGCG SGMS2 SH3GL2 SH3PXD2A SHANK2 SHD SHISA3 SHISA9 SIM2 SINHCAF SIRT2 SIX1 SLA SLC16A1 SLC1A4 SLC24A3 SLC25A13 SLC25A21 SLC27A2 SLC2A14 SLC38A4 SLC40A1 SLC44A3 SLC46A3 SLC4A4 SLC4A8 SLC6A13 SLC7A3 SLC7A7 SLC7A8 SLF2 SLIT1 SLIT2 SLIT3 SLITRK6 SLN SMARCA2 SMARCD3 SMOC2 SMPD3 SMPDL3A SMPDL3B SMPX SMTNL2 SMYD1 SNAP25 SNAP91 SNTB1 SOCS3 SOHLH2 SORL1 SOSTDC1 SOX2 SOX21 SOX3 SOX6 SOX8 SP8 SPAG6 SPANXB1 SPARC SPARCL1 SPC25 SPEG SPHKAP SPOCK3 SPP1 SPRR2F SPTB SRL SRPK3 SSPN ST3GAL6 ST6GAL2 STAC3 STARD13 STMN2 STOM STX3 SULF1 SULT1E1 SVIL SYNPO SYNPO2 SYNPO2L SYT4 TACC1 TANC1 TBX1 TBX15 TBX18 TBX3 TBX5 TCEA3 TCEAL1 TCEAL7 TDO2 TDRKH TEK TENT5B TERF1 TESMIN TEX15 TFAP2A TFAP2B TFAP2C TFPI TGFB1I1 TGFB3 TGFBI THBS2 THSD7A TIMP3 TKT TLCD1 TLE2 TM4SF1 TMEM100 TMEM117 TMEM132B TMEM163 TMEM38A TMEM74 TMOD1 TMTC1 TNC TNFSF4 TNIK TNNC1 TNNC2 TNNI1 TNNI2 TNNT1 TNNT2 TNNT3 TOX3 TPM3 TPPP3 TRDN TRIM22 TRIM24 TRIM55 TRIM63 TRIM71 TRIM72 TRIML2 TRPS1 TSHZ1 TSHZ2 TSPAN9 TTC3 TTN TWIST1 TXLNB UGT8 UNC45B UNG UPP1 USP18 USP31 USP44 VAT1L VAV3 VCAM1 VGLL2 VGLL3 VRK1 VRTN VSIG10 VSNL1 VWDE WDHD1 WDR44 WIF1 WNK3 WNT10A WNT11 WT1 XIRP1 XIRP2 ZCCHC24 ZDHHC23 ZEB1 ZFHX3 ZFP42 ZFPM2 ZHX1 ZIC2 ZIC3 ZIC5 ZNF114 ZNF165 ZNF331 ZNF551 ZNF695 ZNF703 ZNF90

Column: pone.0222946.s003.xlsx-S3_table-Gene_symbol
Caption: as the most similarly-expressed gene to NODAL over the entire gene expression profiling dataset (**S3 Table**)  List of microarray probes with Pearson correlation coefficient with NODAL of 0.8 or higher.(XLSX)  Click here for additional data file
Genes (48): AATF ALDH3A1 ALG1 BUD23 CAAP1 CER1 CHCHD4 COX10 CRIPTO CRYBA4 CRYGB DDX49 DHRS11 DLGAP1 DUS2 FAM86B1 GCNT4 ISLR2 KATNB1 KCNK17 KLHDC4 LEMD3 MPDU1 MRM1 MRPL4 MRS2 NAT10 NFASC NODAL PARL PARN PDCD11 PI4K2A PTBP1 PVR R3HCC1L RCL1 RMDN3 RRP1 SFXN5 SHISA9 SURF4 TRAF7 TRMT61A TRMU TUNAR WARS1 ZDHHC22

Column: pone.0222946.s001.xlsx-1-GENE
Caption: expression as differentiation proceeded (Fig 1A), and 7 groups that showed decreasing expression (Fig 1B)(**S1 Table**)  Complete list of gene identities from clustering analysis.(XLSX)  Click here for additional data file
Genes (220): AADAT ABCB1 ABCD1 ABCG1 ABHD12B ABLIM1 ACRV1 ACSS3 ACVR1C ADAMTSL2 ADCY1 AJAP1 AKAIN1 AMDHD1 AOPEP AP3B2 APLNR APOL3 ARID3A AXIN2 BMP2 BTK BTNL8 C11orf87 C16orf78 C2orf92 C8orf48 CA2 CACNA1I CBR3 CCDC57 CCDC85A CD226 CD96 CDH20 CDX1 CDX2 CFAP251 CLDN11 CPA2 CRTAM CTXN3 CYP39A1 CYP7B1 DAZ1 DCBLD1 DDAH1 DEFA5 DEFA6 DEFB104B DENND2C DKK4 DLL3 DLX2 DLX4 DPY19L1 EDAR EEPD1 EGR3 EPHA4 EPOP ERC2 F2RL1 FAM222A FAM81A FGF17 FGF3 FGF8 FOXC1 FOXG1 FST GABBR2 GAD1 GALNT14 GATA4 GPR158 GRAP GRAP2 GREB1 GREB1L GUCY2F H4C8 HCRTR2 HES6 HES7 HHIPL2 HMCN2 HOXA1 HOXB1 HOXB4 HOXC5 HPS1 HR HS3ST3B1 HVCN1 HYAL1 IER3 IL10 IL13RA1 IL17REL IL20RA ISM1 KALRN KAZN KCNB2 KCNJ5 KCNK13 KRT2 KRT71 KRT72 KRT74 KRTAP3-2 KRTAP3-3 LFNG LGR5 LINC02210-CRHR1 LYZL4 MAK MAMLD1 MEIG1 MIXL1 MLXIP MPP1 MRC1 MSGN1 MUCL1 MYH15 NAALADL2 NEDD9 NKD1 NKX6-1 NLRC3 NOL4L NOTUM NOX5 OR5H14 PCDH19 PCSK2 PCSK5 PENK PKD2L1 PLXNA4 POMC PPP1R14C PRAC1 PRB2 PREX1 PRIMA1 PRMT8 PRTG PSTPIP1 RAB30 RALGPS2 RAP2B RASGRP3 RBP1 RCAN2 REG1A RIGI ROBO1 S1PR3 SCML4 SDR16C5 SERINC5 SERPINB1 SEZ6L SHISA6 SLC2A5 SLC39A8 SLC6A7 SLC7A14 SLC8A3 SLCO2A1 SOAT1 SORBS1 SP9 SPAG11B SPANXN3 SPRED2 SPTLC3 SRARP SSTR2 SSTR5 ST8SIA6 STAB2 STARD8 STX3 TAC1 TBX3 TBX6 TBXT TCF7 TCHP TDRD6 TENM1 TG TIAM1 TLE3 TLL2 TMPRSS11E TNFRSF11B TNFRSF1B TNFRSF9 TNP1 TNS4 TP53INP2 TRABD2A TRIM15 TSGA10 TTC39B UBASH3B UQCRB VAMP8 VAX2 VWA2 WNT8A XKRX ZIC3 ZNF831 ZNRF3

Column: pone.0222946.s001.xlsx-2-GENE
Genes (337): ABCB4 ABHD6 ACE2 ADAMTS3 AFAP1L2 AFF3 AGPAT4 AK3 AK7 ALDH1A2 ANGPTL2 ANTXR2 ANXA2 ANXA6 AOC3 AOPEP AP5B1 APCDD1 ARHGAP10 ARHGAP24 ARHGEF25 ARL4D ARNT2 ARPC4-TTLL3 ARSI ASGR1 ATOH8 B3GLCT BAALC BACE1 BAHCC1 BAMBI BCL11B BCORL1 BMI1 BMP1 BMP4 BMP6 BMP7 BNIP3 BTG2 C5 C8orf48 CASP7 CCDC170 CCNO CD44 CD6 CD8B CDADC1 CDH10 CDH11 CDK6 CEP112 CFAP251 CHRNA3 CHSY3 CITED1 CLCN5 CLIC6 CLXN CMKLR1 CNTFR CNTRL COL13A1 COLEC12 CPA1 CPXM1 CRABP2 CRACDL CUEDC1 CXCR4 CYTIP DACH1 DACT1 DBNL DDHD2 DIPK1A DISC1 DKK1 DLC1 DLL1 DMTN DMXL2 DNAI3 DNAI4 DNAJC9 DOC2B DPF3 DSP DUSP18 DYNC1I1 ECM1 ECRG4 EFHD1 EGFLAM ELF1 ELK3 ELOVL2 EMILIN2 ENPP2 EPB41L3 EPS8 ERICH2 ERICH3 EVA1A FAHD1 FAM167A FAM89A FBN2 FGF10 FGF9 FHOD3 FOXD1 FOXF1 FZD10 GABRB2 GATA6 GLDN GLIPR2 GMPR GNAI1 GPC3 GRK4 GSC H2AC6 H2BC12 H2BW2 HAPLN1 HAS2 HIVEP2 HIVEP3 HOMER3 HOXA2 HOXA3 HOXA5 HOXA7 HOXB2 HOXB3 HOXB4 HOXB5 HOXB6 HOXB7 HOXB8 HOXB9 HOXC4 HOXD1 HOXD3 HOXD4 HSD11B1L HSD17B11 ICAM4 IFI27 IGSF3 IL13RA1 ITPR1 ITPRIPL2 KCNE2 KCNJ8 KDM6B KIAA1549L KIF26B KIRREL3 LARP7 LCA5 LEF1 LIFR LIX1 LMO2 LOXL4 LRMDA LRRC4C LRRC66 LRRC73 LRRC75A LYPD1 LYPD6B MCOLN3 MEST MGST2 MIDEAS MINAR1 MLLT3 MMP2 MPIG6B MROH8 MSX1 MSX2 MYO3B NAB2 NABP1 NCKAP5 NIN NKAIN2 NOD1 NOL4L NR0B1 NRP1 NRXN3 NTN1 NWD2 OCA2 OSBPL6 OVGP1 P2RX4 PABPC5 PALLD PAX3 PCBP4 PCDH18 PCDHGA8 PCSK5 PDGFRA PGM1 PHC2 PHLDB2 PIERCE2 PIGC PKNOX2 PLIN2 POPDC1 PPP1R14A PPP1R16A PRDM1 PRELID2 PRICKLE2 PRL PROX1 PRR5L PRSS12 PRSS23 PRSS56 PTCHD4 PYGO1 RADIL RAI1 RASGRP3 RASL12 RBM20 RBP4 RCSD1 REG3A RILPL1 RNF24 RNF43 ROR2 RORA RPS29 RSPO3 RUNDC3B S100A1 S1PR3 SANBR SCARA3 SEMA4D SESN3 SH3RF3 SHANK3 SHOX2 SKAP1 SKAP2 SLC16A3 SLC16A4 SLC25A27 SLC47A1 SLCO6A1 SLIT1 SNAI1 SNAI2 SP5 SP6 SPAG17 SPMIP8 SPON1 SPSB1 SPTLC3 ST3GAL1 ST3GAL6 ST6GALNAC2 ST6GALNAC3 ST8SIA4 STRA6 STX1A SUSD1 TAGLN3 TBX3 TCEA2 TDO2 TENM4 TGFB1 TIGD6 TMEM132C TMEM150C TMEM169 TMEM215 TMEM54 TNFAIP3 TNFRSF19 TP53INP1 TRAF5 TRH TRMT9B TRPV2 TSPAN11 TTC29 TTLL7 TWIST1 TWIST2 TWSG1 ULK2 VAMP5 VPS13C VSIG8 WIPF1 WLS WNT11 WNT3A WNT5A WNT5B YAF2 ZAP70 ZBED2 ZBTB1 ZBTB38 ZBTB42 ZC3H6 ZCCHC12 ZCCHC18 ZEB2 ZFP90 ZFPM2 ZHX3 ZNF385C ZNF503 ZNF516 ZNF521 ZNF703

Column: pone.0222946.s001.xlsx-3-GENE
Genes (1907): A1BG ABAT ABCA3 ABCB9 ABCC6 ABCG4 ABHD14A ABHD14B ABI3BP ABITRAM ABLIM2 ABO ABR ABTB1 ACAN ACKR3 ACP3 ACP5 ACSF2 ACSS1 ACTA2 ACVRL1 ACYP2 ADAM12 ADAM15 ADAM8 ADAMTS10 ADAMTS16 ADAMTS18 ADAMTS5 ADAMTS6 ADAMTS9 ADAMTSL3 ADAMTSL5 ADAP2 ADARB1 ADCK2 ADCY4 ADCY6 ADCY7 ADCY9 ADCYAP1 ADGRA2 ADGRB2 ADGRB3 ADGRD1 ADGRF1 ADGRG1 ADGRG6 ADHFE1 ADRA1B ADRA2A AEBP1 AFAP1 AFF2 AGMO AGRN AGT AGTR1 AGTR2 AHNAK AHR AHRR AIF1 AK1 AK9 AKAP13 AKAP4 AKR1B10 AKR1B15 ALAD ALDH1A1 ALDH1A3 ALDH5A1 ALOX5 ALPK1 ALPK2 ALX1 ALX4 AMHR2 AMN1 AMOT ANG ANGPT1 ANGPT2 ANGPTL4 ANGPTL6 ANGPTL7 ANGPTL8 ANKFN1 ANKH ANKRD1 ANKRD36 ANKRD37 ANO1 ANO5 ANXA1 ANXA11 ANXA2R ANXA4 ANXA8L1 APBA1 APBA2 APBB1 APBB1IP APC2 APCDD1L APLP1 APOBEC3G APOL4 APPBP2 AQP1 AQP2 AQP4 AQP6 ARAP2 ARFGAP3 ARHGAP18 ARHGAP20 ARHGAP25 ARHGAP28 ARHGAP31 ARHGDIG ARHGEF17 ARHGEF3 ARID5B ARIH1 ARL3 ARL6IP5 ARLN ARMC3 ARRB1 ARRDC3 ARRDC4 ARSA ARSD ASAH1 ASB6 ASB8 ASIC1 ASIP ASPG ASPHD1 ASPN ASXL3 ATOSA ATP1B1 ATP1B2 ATP2B4 ATP6V0A4 ATP7A ATP7B ATP8A1 ATP8B1 ATP9A ATXN1 AZIN2 AZU1 B2M B3GALT2 B3GNT9 BACE2 BACH2 BBOF1 BBS2 BCAM BCL2 BCL3 BCO2 BDKRB1 BDKRB2 BEND5 BEST1 BIRC3 BKGD BLNK BLVRB BMF BMP3 BMP5 BMPER BMPR2 BNC1 BNC2 BNIP3L BOC BORCS7 BRINP3 BST2 BTBD16 BTG1 BTN3A1 BTN3A2 BTNL2 C11orf52 C14orf132 C16orf46 C17orf107 C19orf33 C19orf38 C1QL1 C1QL4 C1QTNF12 C1QTNF3 C1QTNF5 C1QTNF6 C1QTNF7 C1R C1S C2CD4B C2CD4C C2orf68 C6orf118 C6orf89 CA10 CA12 CA5B CAB39L CABCOCO1 CABP7 CACNA1C CACNA1G CACNA1H CACNB2 CACNB3 CACNB4 CADM1 CADM4 CALCOCO1 CALCOCO2 CALCRL CALHM2 CAMK1D CAMK1G CAMK2A CAMK2D CAMK2N1 CAPN3 CAPN6 CAPS CARD16 CARNS1 CASK CASP4 CASP5 CAST CASTOR1 CAT CAV1 CAV2 CAVIN1 CBFA2T3 CBLN3 CBX4 CBX6 CBX7 CBX8 CCDC102B CCDC110 CCDC146 CCDC149 CCDC159 CCDC178 CCDC183 CCDC184 CCDC191 CCDC3 CCDC30 CCDC7 CCDC73 CCDC80 CCDC92 CCDC9B CCL20 CCNG2 CCPG1 CD164 CD248 CD300A CD302 CD36 CD59 CD83 CD99 CD99L2 CDC42EP1 CDH1 CDH15 CDH16 CDH18 CDH8 CDK19 CDKL2 CDKN1C CDKN2C CDON CDYL2 CEBPA CELF4 CERCAM CES4A CFAP144 CFAP206 CFAP300 CFAP43 CFAP47 CFAP53 CFAP70 CFAP77 CFAP91 CFAP96 CFD CFH CFLAR CFTR CHD3 CHRM1 CHRNA4 CHST1 CIART CIMAP1B CIMAP1C CLDN1 CLDN15 CLDN4 CLDN5 CLEC11A CLEC18B CLEC18C CLEC1A CLEC4A CLIC3 CLIC5 CLIP3 CLIP4 CLMB CLMN CLSTN2 CLSTN3 CLTRN CLUL1 CMTM5 CNGA3 CNP CNR1 CNRIP1 CNTN1 CNTN2 CNTN4 CNTNAP4 COBLL1 COL11A1 COL11A2 COL12A1 COL14A1 COL15A1 COL16A1 COL1A1 COL1A2 COL21A1 COL23A1 COL24A1 COL2A1 COL3A1 COL4A2 COL4A4 COL4A5 COL5A1 COL5A2 COL6A1 COL6A2 COL6A3 COL6A6 COL8A1 COL8A2 COL9A2 COL9A3 COLQ COMMD3 COMMD6 COPZ2 CPAMD8 CPB1 CPE CPEB2 CPED1 CPLX1 CPNE5 CPQ CPZ CRABP1 CRAT CRB1 CRB2 CREBRF CREG2 CRELD1 CRIP1 CRISPLD2 CRPPA CRTC1 CRTC3 CRYL1 CSDC2 CSGALNACT1 CSMD1 CSPG4 CSRP1 CSRP2 CST3 CST5 CST6 CTBS CTDSP1 CTDSP2 CTF1 CTHRC1 CTNNA3 CTSB CTSH CTSO CUL3 CUL7 CUX1 CX3CR1 CXCL1 CXCL10 CXCL12 CXCL14 CXXC4 CYB561D2 CYBRD1 CYP1B1 CYP27A1 CYS1 CYTL1 DAAM2 DACT3 DAPL1 DAZAP2 DCAF8L2 DCDC1 DCDC2 DCHS1 DCLK2 DCN DDIT4 DDR2 DDX60 DDX60L DECR1 DEFB121 DENND1B DENND2A DENND5B DEPP1 DEPTOR DGAT2 DHDH DIPK1C DIRAS3 DISP1 DKK2 DLC1 DLK1 DLK2 DMD DMRTC1 DNAAF9 DNAH7 DNAI7 DNAJC12 DNAJC4 DNAJC6 DNASE2 DNM3 DOCK11 DOK4 DOK6 DOK7 DORIP1 DPP10 DPP4 DPP7 DPYD DSC1 DSC2 DSC3 DSCAML1 DSG3 DTX3L DUOX1 DUSP10 DUSP26 DYNLRB2 EBF1 EBF2 EBF3 EBF4 ECHDC2 EDIL3 EDN1 EDN2 EDN3 EDNRA EEF1A2 EFCC1 EFEMP1 EFEMP2 EFHB EFNA1 EFNA3 EFNB3 EGFL6 EGFR EHD2 EID3 EIF4A2 ELAVL3 ELF3 ELF4 ELF5 ELFN2 EMCN EMID1 EMILIN1 EMP1 EMP2 EMP3 EMX2 ENDOD1 ENDOV ENKUR ENTPD2 ENTPD8 EPAS1 EPB41L1 EPB42 EPCIP EPHA3 EPHB2 EPHB3 EPHX2 EPOR EPSTI1 ERAP1 ERBB3 ERBB4 ERLN ERP27 EVC EVI5L EXD3 EYA1 EYA2 EYA4 F12 F2RL2 F7 FA2H FAM107A FAM107B FAM114A1 FAM133A FAM161B FAM162B FAM163A FAM171A2 FAM181B FAM20A FAM228B FAM241A FAM43A FAM43B FANK1 FAP FAT4 FAXDC2 FBLN1 FBLN2 FBLN5 FBN1 FBRS FBRSL1 FBXL2 FBXL20 FBXL7 FBXO17 FBXO2 FBXO25 FBXO32 FBXO4 FBXO6 FBXO8 FCGR2C FCGRT FCRLB FGFBP2 FGG FHIT FIBIN FILIP1 FILIP1L FKBP10 FKBP7 FKBP9 FLI1 FLNC FLRT1 FLRT2 FLRT3 FLT3 FLT3LG FLYWCH1 FMO1 FMO4 FMO5 FMOD FN1 FOSB FOSL2 FOXO6 FOXP2 FOXQ1 FOXS1 FRAS1 FREM1 FREM2 FRMD4B FRMPD4 FRRS1L FRY FRZB FSIP2 FSTL1 FSTL5 FTCD FUCA1 FUT6 FXYD1 FXYD2 FXYD3 FXYD6 FYB2 FYCO1 FZD1 FZD4 FZD6 G0S2 GAB2 GABARAP GABARAPL1 GABRA2 GABRB1 GADD45B GAGE2B GALNT5 GALNT9 GAMT GARIN5A GARNL3 GAS1 GAS2 GAS6 GAS7 GASK1B GATA3 GATA5 GBP1 GBP3 GCGR GCNT1 GDF6 GDNF GEM GFRA1 GGT5 GHR GJB2 GKAP1 GLI3 GLIS2 GLRX GLS GLT8D2 GNAZ GNB5 GNG11 GNG12 GNS GOLGA8O GOLGA8R GPC3 GPC5 GPC6 GPD1L GPER1 GPM6A GPNMB GPR137B GPR146 GPR155 GPR162 GPRASP1 GPRASP3 GPRC5C GPSM1 GPX7 GPX8 GRAMD1C GRAMD2B GREM1 GREM2 GRIA2 GRID1 GRIK1 GRIK2 GRIN2D GRIN3B GRK5 GSAP GSDME GSN GSTA4 GSTM1 GSTM2 GSTM3 GTF2IRD2 GTF2IRD2B GUCA2B GUCY1A1 GUCY1A2 GUCY1B1 GXYLT2 H1-0 H2BC21 H6PD HAAO HACD4 HAND1 HAND2 HAS1 HBP1 HCFC2 HDAC9 HEBP1 HECA HECTD4 HES1 HES4 HEY1 HGF HGSNAT HHAT HHIP HID1 HIF3A HIP1R HIVEP3 HLA-DQB1 HLF HLX HMBOX1 HMGCL HMGCLL1 HNF1A HOATZ HOPX HOXA10 HOXA11 HOXA4 HOXA6 HOXA9 HOXC10 HOXC6 HOXC8 HOXC9 HOXD10 HOXD8 HOXD9 HPGD HPN HPSE2 HS1BP3 HS6ST2 HSBP1L1 HSPA12B HSPB1 HSPB7 HTR2B HTRA1 IAH1 ID2 ID4 IDNK IER5L IFI16 IFI27L2 IFI44 IFI44L IFIH1 IFIT1 IFIT3 IFNAR1 IFT140 IGDCC4 IGF1 IGF2 IGFALS IGFBP3 IGFBP5 IGFBP7 IGIP IKZF2 IL10RA IL10RB IL11 IL11RA IL15 IL17D IL18R1 IL1R1 IL32 IL4I1 IL6R IL6ST INAFM1 INF2 INHBA INMT INSIG2 INSM1 INSR IPO9 IQCE IQCN IRAK2 IRF2BP2 IRX3 IRX5 IRX6 ISG15 ISL1 ISLR ITGA11 ITGA3 ITGA4 ITGA8 ITGB3 ITGB4 ITIH3 ITLN1 ITPRID2 IVD JAG1 JAKMIP3 JAZF1 JDP2 JHY JUN KANK4 KAT2B KAZALD1 KBTBD13 KCNA5 KCNAB2 KCNAB3 KCNB1 KCNE4 KCNH2 KCNIP3 KCNIP4 KCNJ12 KCNJ16 KCNJ18 KCNJ2 KCNJ3 KCNJ4 KCNK2 KCNK6 KCNMA1 KCNMB2 KCNN1 KCNN2 KCNN3 KCNQ1 KCNT1 KCTD12 KCTD16 KDELR3 KHDRBS2 KHNYN KIAA1217 KIF12 KIFAP3 KIRREL2 KISS1R KITLG KLF2 KLF9 KLHDC1 KLHDC8A KLHL24 KLHL29 KLK1 KLK5 KLK7 KLK8 KMT2C KNDC1 KRTAP10-12 L3MBTL1 LACC1 LAMA3 LAMA4 LAMB1 LAMB2 LAMP3 LARP6 LAYN LBH LBX2 LCN1 LDLRAD4 LDOC1 LEPR LGALS1 LGALS2 LGALS3 LGALS9C LGI1 LGI2 LGI4 LHFPL6 LHX9 LIF LIMS2 LIN7B LINGO2 LIX1L LMCD1 LMOD1 LMTK1 LNPEP LOC728392 LONRF2 LOX LOXL1 LOXL2 LPAR1 LPAR5 LPCAT2 LPIN1 LRATD1 LRFN1 LRFN5 LRIG3 LRP1B LRRC10B LRRC23 LRRC24 LRRC25 LRRC32 LRRC3B LRRC4B LRRC7 LRRIQ1 LRRN2 LRRN3 LRRN4 LRRTM1 LSAMP LSP1 LTB LTBP1 LTBP3 LTBP4 LTC4S LUM LURAP1L LUZP2 LY6H LYLDT1 LYPD3 LYPD6 LYRM9 LYST MAB21L1 MAB21L2 MADCAM1 MAFB MAGED1 MAGEL2 MAGI3 MAL MAML3 MAMSTR MAN1C1 MAN2A2 MAN2B2 MANSC1 MAOA MAP1LC3A MAP3K13 MAP3K20 MAP3K6 MAPK13 MAPK4 MAPRE3 MAPT MASP1 MATCAP2 MATN2 MBD2 MBD5 MBNL2 MBP MCTP2 MDGA1 MDGA2 ME3 MECOM MED13L MEF2A MEGF10 MEGF9 MEIS1 MEIS2 MEOX1 MEOX2 MESP1 MET METRN METRNL METTL24 MFAP3L MFAP4 MGARP MGAT3 MGAT4A MGAT4C MGLL MGP MIA MICOS10-NBL1 MIMS2 MITF MLANA MLC1 MME MMEL1 MMP1 MMP23B MMP7 MMRN1 MOB3C MOK MORC4 MORN5 MOXD1 MPP3 MPPED2 MRAS MRC2 MS4A15 MSRB3 MST1 MTMR11 MTSS1 MTURN MTUS1 MTUS2 MUC20 MVB12B MVP MXD1 MXD4 MXI1 MXRA5 MXRA7 MXRA8 MYL3 MYLK3 MYO15A MYO15B MYO1D MYO3A MYO5B MYOF MYOM2 MYRF MYT1 MYZAP N4BP2L1 NAAA NAALAD2 NAALADL1 NANOS3 NAP1L5 NBEA NBPF10 NBPF11 NBPF9 NBR1 NCALD NCAM1 NCCRP1 NCMAP NCOA1 NDN NDRG1 NDRG2 NDST3 NDST4 NDUFS7 NEDD4L NEFM NEK5 NEU4 NEURL1B NEURL3 NEXMIF NFAT5 NFATC1 NFATC4 NFIA NFIB NFIC NGFR NHERF4 NHLH1 NID1 NID2 NIPAL3 NIPSNAP3A NIPSNAP3B NKAIN3 NKAIN4 NME8 NMNAT3 NMRK1 NOG NOL4L NOTCH2 NOTCH3 NOXA1 NPHS1 NPNT NPR3 NPW NPY NPY1R NR2F1 NR2F2 NR3C2 NR4A3 NRBP2 NRG2 NRG3 NRK NRTN NRXN1 NRXN2 NSG1 NTF3 NTF4 NTN4 NTN5 NTNG1 NTRK2 NUCB2 NXPE4 NYNRIN OAF OBSCN ODAD1 ODAD3 OGN OLFM1 OLFM3 OLFML1 OLFML2A OLR1 OPCML OPLAH OPTN OR2F1 OR51E1 OR51E2 OR7D2 ORAI3 OTUD1 OTUD7A OXR1 P2RY6 P3H3 P3H4 P4HA1 P4HA2 P4HTM PABPC5 PACS2 PAG1 PAK3 PALM PAMR1 PAPLN PARM1 PARP10 PARP14 PARVA PAX1 PAX8 PBX3 PBXIP1 PCDH17 PCDH18 PCDH20 PCDH9 PCDHA3 PCDHAC2 PCDHB10 PCDHB15 PCDHB4 PCDHB5 PCDHB9 PCDHGB4 PCK1 PCMTD1 PCOLCE PCP4 PCSK6 PDCD4 PDE10A PDE11A PDE1A PDE3A PDE4A PDE4D PDE4DIP PDE5A PDE8B PDGFC PDGFD PDGFRB PDGFRL PDK2 PDZRN3 PDZRN4 PEAR1 PEG10 PEX11A PGF PGM5 PHACTR3 PHC3 PHF21A PHLDB3 PHYHIPL PHYKPL PIANP PIGZ PIK3IP1 PIK3R1 PINK1 PITX1 PITX2 PIWIL4 PJA2 PKHD1L1 PKIB PLA2G12A PLA2G4A PLA2G4D PLA2R1 PLAC1 PLAC9 PLAG1 PLAT PLB1 PLCB1 PLCE1 PLCL1 PLD1 PLD6 PLEC PLEK2 PLEKHA2 PLEKHA4 PLEKHG1 PLEKHH2 PLEKHH3 PLK2 PLLP PLOD1 PLOD2 PLP2 PLPP3 PLPP4 PLPPR3 PLPPR4 PLSCR4 PLXDC1 PLXNA4 PLXNB2 PLXNB3 PMM1 PMP22 PNMA8B PNOC PNPLA4 PNPLA7 PNRC1 POFUT1 POLH POLR3GL POSTN POTEB3 POTED POTEI POTEM POU2AF3 POU3F2 POU4F1 POU6F2 PPARA PPARG PPARGC1A PPIC PPIL6 PPP1R12B PPP1R3C PPP1R3G PPP1R9B PRAF2 PRDM16 PRDM6 PRKAA2 PRKCB PRKCE PRKD1 PROC PROS1 PRPH PRR15L PRR16 PRR29 PRRC2B PRRT4 PRRX1 PRRX2 PRSS35 PSAPL1 PSD2 PSD4 PTGDS PTGER2 PTGES PTGFR PTGIR PTGIS PTGR3 PTGS1 PTH1R PTK2B PTN PTPN3 PTPRD PTPRF PTPRH PURG PVALEF PWWP2B PXDC1 PXK PXMP4 PYGM QPCT R3HDM2 RAB11FIP5 RAB22A RAB32 RAB37 RAB3A RAB3IL1 RAB40B RAB6B RAB7B RAB9B RAC2 RAG1 RALGDS RAMP1 RAMP2 RASA4 RASIP1 RASSF4 RBP7 RCAN1 RCN3 RDH10 RECK RELN REN REPS2 RERG RETREG1 RFLNA RFPL2 RFTN1 RFTN2 RFX2 RGCC RGS1 RGS10 RGS11 RGS22 RGS4 RGS6 RGS9 RHBDL2 RHBG RHOB RHOBTB1 RHOBTB3 RHOJ RHOU RHOXF1 RHPN2 RIMBP2 RIN2 RIN3 RIPK4 RIPOR2 RIPOR3 RNASE4 RNASEL RNASET2 RNF150 RNF152 RNF157 RNF180 RNF182 RNF207 RNF208 RNF212 ROBO2 ROM1 RPL15 RPL22 RPS23 RPS6KA3 RPS6KA5 RRAGB RRAS RSAD2 RSPH1 RSPH14 RSPH9 RSPO1 RSRP1 RTN4RL1 RUNX1T1 RUNX2 RUSF1 RXFP2 RXFP4 RYR2 S100A10 S100A14 S100A16 S100A4 S100A6 S100A9 S100B S100P S1PR1 SAMD12 SAMD13 SAMD14 SAMD5 SAMTOR SAXO4 SBSPON SCAPER SCARB2 SCD5 SCG5 SCGN SCIN SCN2B SCN3B SCN4B SCRG1 SCRN1 SCTR SCUBE1 SCUBE3 SDCCAG8 SDK2 SEBOX SEC14L6 SECTM1 SELENBP1 SELENOM SELENOP SEMA3B SEMA3C SEMA3D SEMA3F SEMA4F SEMA5A SEMA6D SENP7 SEPTIN5 SEPTIN6 SEPTIN8 SERINC1 SERPINA3 SERPINB6 SERPINB9 SERPINE3 SERPINF1 SERTAD2 SERTAD4 SERTM1 SERTM2 SETBP1 SEZ6L2 SFTPD SFXN3 SGCD SGIP1 SGK2 SGK3 SGMS2 SGPP2 SH2D3C SH3BP5 SH3PXD2A SH3TC1 SH3YL1 SHC2 SHISA3 SIM2 SIRT2 SIRT4 SKIDA1 SLC15A1 SLC16A14 SLC16A8 SLC22A16 SLC24A3 SLC27A1 SLC30A10 SLC30A4 SLC35E3 SLC39A13 SLC39A4 SLC3A1 SLC40A1 SLC41A3 SLC44A3 SLC44A4 SLC46A3 SLC48A1 SLC4A4 SLC4A5 SLC5A3 SLC6A12 SLC6A13 SLC7A2 SLC7A4 SLC7A7 SLC8A1 SLC8A2 SLC9A9 SLC9B1 SLFN11 SLIT2 SLIT3 SLITRK3 SLITRK6 SMAD3 SMAD6 SMAD9 SMARCA2 SMARCD3 SMIM1 SMIM14 SMIM17 SMIM5 SMOC2 SMPD1 SMPDL3A SMTN SMTNL2 SNAP25 SNAP91 SNCAIP SNX1 SNX2 SNX30 SOBP SOD3 SORCS2 SORCS3 SOSTDC1 SOWAHA SOX5 SOX6 SP100 SPACA6 SPACA9 SPANXB1 SPANXC SPARC SPARCL1 SPART SPATA18 SPATA4 SPATA9 SPEF2 SPINK5 SPNS2 SPOCK2 SPOCK3 SPON2 SPOPL SPRR2A SPRR2B SPRR2D SPRR2E SPRR2F SQOR SRGAP3 SRPX SSBP2 SSBP4 SSC4D SSC5D SSPN SSR1 SST SSTR1 SSX1 SSX4B ST6GAL2 ST6GALNAC6 STARD10 STARD13 STAT2 STAT4 STAT5A STKLD1 STMN2 STN1 STOM STOML1 STON1 STON1-GTF2A1L SULF1 SULT1C4 SUN2 SUSD6 SVEP1 SVIL SVOP SYNE1 SYNGR2 SYNPO SYNPO2 SYT11 SYTL4 TACSTD2 TAMALIN TANC1 TANC2 TAP1 TASOR TBC1D1 TBC1D8B TBC1D9 TBX2 TBX4 TCEAL5 TCEAL6 TCF21 TCIM TCP11L2 TCTN1 TDRD7 TEKT2 TENM2 TENT5A TENT5C TERF2IP TESMIN TET2 TF TFAP2A TFEB TFPI TGFB1I1 TGFB2 TGFBI TGFBR3 TGM2 THAP2 THBD THBS3 THRA THSD7A TICAM1 TIMP2 TIMP3 TLCD4 TLE2 TLE5 TLR2 TLR5 TM4SF1 TMBIM1 TMBIM4 TMC4 TMCO4 TMEM100 TMEM117 TMEM119 TMEM121 TMEM130 TMEM132E TMEM139 TMEM141 TMEM144 TMEM151A TMEM176A TMEM176B TMEM190 TMEM200B TMEM204 TMEM225B TMEM229B TMEM235 TMEM240 TMEM255A TMEM255B TMEM26 TMEM263 TMEM35A TMEM45A TMEM50B TMEM59 TMEM63C TMEM86A TMEM88 TMEM8B TMEM91 TMF1 TMPRSS4 TMTC2 TMX4 TNFAIP1 TNFRSF14 TNFSF12 TNFSF4 TNFSF9 TNNI1 TNNT2 TNRC18 TNS1 TNS3 TOM1L2 TP53INP1 TPD52L1 TPGS1 TPPP TPPP3 TRADD TRAF1 TRAF3IP2 TRANK1 TRAPPC2 TRAPPC9 TRIL TRIM34 TRIM36 TRIM38 TRIM50 TRIM63 TRIQK TRPS1 TSC22D2 TSC22D3 TSHZ1 TSHZ2 TSPAN18 TSPAN2 TSPAN32 TSPAN7 TSPAN9 TSPO TSPO2 TSPOAP1 TTC28 TTC3 TTLL1 TTR TTYH1 TTYH2 TUSC1 TWIST1 TXNIP TYRP1 UACA UBA7 UBD UBQLNL UGT2B10 UGT2B11 UGT2B7 ULK2 UPK3B USP47 UTRN UTS2B UVRAG VASH1 VASN VCAM1 VCAN VEGFB VEGFC VEGFD VGLL4 VIPR2 VLDLR VN1R1 VPS28 VPS37D VSTM2L VSTM4 VTCN1 VWC2 WDR31 WDR33 WFIKKN2 WHAMM WIF1 WIPI1 WNT2B WT1 XIRP1 XKR6 XRN1 YAE1 YIPF5 YPEL1 YPEL2 YPEL3 YPEL5 ZBED6 ZBTB20 ZBTB4 ZBTB41 ZBTB47 ZC3H12B ZC3H6 ZCCHC24 ZCWPW2 ZDHHC8 ZFHX3 ZFHX4 ZFP2 ZFP36L1 ZFP42 ZHX1 ZIM2 ZKSCAN1 ZNF148 ZNF185 ZNF226 ZNF25 ZNF251 ZNF253 ZNF354C ZNF385D ZNF395 ZNF396 ZNF404 ZNF436 ZNF438 ZNF439 ZNF441 ZNF501 ZNF502 ZNF506 ZNF521 ZNF540 ZNF575 ZNF595 ZNF621 ZNF624 ZNF704 ZNF705G ZNF862 ZNF91
